Paper: PMC10311661
Gene lists read by software from the paper's tables and supplementary files (Rummagene). Names were converted to human gene symbols, whatever the organism studied; row order is not kept.

Column: oc3c00332_si_001.xlsx-Table_S4-Active_mitosis_geneset
Caption: oc3c00332_si_001.xlsx
Genes (126): SGO1, INCENP, FBXO5, DNA2, CDC45, GINS2, CDC25C, SPDL1, RFC4, CDC25A, CCNE1, CENPU, BUB1, MCM5, MCM8, KIF2C, MCM10, GTSE1, SPC25, NUP50, MCM7, CDT1, BUB1B, POLA2, TPX2, ESCO2, PKMYT1, MCM3, TYMS, NUP155, NDC80, SMC2, RCC2, LIN9, KNL1, SKP2, CKS1B, MCM4, ERCC6L, CCNE2, CDC6, DBF4, HMMR, UBE2C, BORA, NUP107, NDE1, ZWILCH, MCM6, NCAPD2, E2F1, NCAPH, TUBA1C, GINS1, RFC3, KIF18A, NEK2, ORC6, FEN1, PLK1, CENPO, CENPF, CENPK, ZWINT, RAN, PRIM1, BUB3, POLD3, CCNA2, NCAPG, CCNB1, POLE2, CENPL, MASTL, TUBB, RCC1, TOP2A, CDK1, ORC1, CENPM, CCNB2, ANAPC1, RBL1, CENPE, MCM2, MYBL2, LMNB1, SKA1, UBE2S, PCNA, CENPI, E2F2, KIF23, FOXM1, RFC5, CDCA8, NUF2, CDC20, CDC7, NDC1, SGO2, VRK1, NCAPG2, CDCA5, BIRC5, MAD2L1, AURKA, GINS3, KNTC1, RAE1, CDK2, CENPA, TMPO, SMC4, KIF20A, PLK4, SPC24, NUP62, TUBA1B, AURKB, RRM2, ESPL1, CENPH, GINS4, H2AZ1, TK1
